Paper: PMC12470099
Gene lists read by software from the paper's tables and supplementary files (Rummagene). Names were converted to human gene symbols, whatever the organism studied; row order is not kept.

Column: genes-16-01061.nxml-Table_1-Protein_Symbol
Genes (30): AKT1, CBLB, DLG1, ERBB4, INPP4B, INPP5B, IRS2, MAGI2, MAST2, P3R3URF, P3R3URF-PIK3R3, PIK3C2B, PIK3CA, PIK3CB, PIK3CD, PIK3CG, PIK3R1, PIK3R2, PIK3R3, PIK3R5, PIK3R6, PIP4K2B, PIP4P1, PIP4P2, PLCG2, PREX2, PRKCZ, PTK2, SPOP, TP53
